Paper: PMC6487688
Gene lists read by software from the paper's tables and supplementary files (Rummagene). Names were converted to human gene symbols, whatever the organism studied; row order is not kept.

Column: MOL2-13-1249-s002.docx-0-Gene_Symbol
Caption: (fold change ≥ 1.3) and 131 genes were down‐regulated (fold change ≤ −1.3); (Table **S1**)  Table S1. Differentially expressed genes in the MCF‐7RR cells transfected with antagomiR‐122  Click here for additional data file
Genes (17): ACAA1 C20orf203 CATSPER2 CCDC127 DOCK11 FBXO48 IGLON5 KCND3 KLHL5 MORC4 NUP62CL RBP7 SINHCAF VIPR2 ZNF304 ZNF611 ZNF684

Column: MOL2-13-1249-s002.docx-1-Gene_Symbol
Genes (17): AKR7L BHLHA9 CXorf65 EMG1 KLHDC10 LCE2C MICAL2 MMP26 PODNL1 PRH2 RAB40AL SEMA5A SLC25A18 SLX9 SPRR2D TMEM229A WFDC13

Column: MOL2-13-1249-s002.docx-2-SERP2
Genes (65): ACSBG1 AREG ARHGAP23 C2CD4A C4B C6orf163 CAPNS2 CCL25 CD1E CITED4 CNIH3 DDR2 DEAF1 DLX4 DTX2 DUSP8 EGR4 ENO3 EPPIN FOXD4L6 HEATR3 HRAS HSPBP1 HTR1E IFNL2 IL13 IL1R2 KIAA0825 KRT77 KRTAP17-1 LIN28A LTF MAGEB6B MAP4K1 MB NEMP2 NUB1 OR1L8 OR2I1 OR4D10 OR5AP2 OR8B4 PLA2G10 PLPP7 PTGDS RBPJL RIPK1 RPL41 RSPO3 SENP8 SEPTIN4 SLC10A4 SLC45A1 SP7 TFCP2L1 TMEM176A TNFRSF21 TOMM20L TRPM1 TTLL13 USP20 VEPH1 ZNF18 ZNF616 ZNF793
